Paper: PMC12030957
Gene lists read by software from the paper's tables and supplementary files (Rummagene). Names were converted to human gene symbols, whatever the organism studied; row order is not kept.

Column: vetsci-12-00314.nxml-Table_2-Genes
Genes (13): PPARG, HMOX1, IL10, ACOX1, SOD1, IL6, TLR4, LPL, CAT, SCD, FASN, LIPE, SREBF1
